Paper: PMC12463271
Gene lists read by software from the paper's tables and supplementary files (Rummagene). Names were converted to human gene symbols, whatever the organism studied; row order is not kept.

Column: pone.0332794.s001.csv--no-CoV_host
Genes (280): DDX10 NDUFAF1 ADAM9 PSMB7 PPIL3 NEDD4 PSME1 HNRNPH1 IMPDH2 SRP54 TUBGCP3 HNRNPF SRMS COMT TOMM70 MR1 PSME4 KPNA3 SLU7 NOL10 UGCG DCAKD PIGS SIL1 KPNA5 PSMC6 OSTF1 HSPA2 G3BP2 SLA TEC SRP72 ATP6V1A CYB5B KPNA1 EGFL7 ATRX BLK ERO1B PSMB3 PSMB6 KPNA6 PSMB9 NPTX1 ACE2 SRP19 PITRM1 MIB1 PLXNB2 EEF1A2 PIK3R2 PSMC2 KPNA7 TYSND1 NUP214 GRAP FBXL12 AASS MTCH1 ITGB1 RIMBP2 ZNF318 GNG5 PSMA8 RAB7A HSPA1A PSMD1 SCARB1 CD63 SCCPDH CYB5R3 GRN KPNA2 TRAF4 PIK3R3 MARK1 NEK9 AKAP8 SDF2 COL6A1 MNDA IDE POLA1 ERP44 RAE1 PSMB8 HS6ST2 RRP9 VPS11 PMPCB CLIP3 PVR SLA2 PSMA7 HECTD1 TOR1AIP1 DPY19L1 POFUT1 SLC27A2 GLA FGR IRF7 TUBGCP2 PSMC5 AGPS ERLEC1 KPNA4 GCC2 CUL4A DAXX PDGFRB PRKAR2B CUBN RAB14 AATF ACSL3 TBK1 TXK SMOC1 PGAM4 ZC3H7A HNRNPH3 CHMP2A PSMA4 HSPA6 TRMT1 CIT TPI1 PSME2 GGCX UPF1 DDX21 PSMA6 GNB2 CEP135 ANKHD1 SLC25A6 CHPF PSMC4 ZDHHC5 ACTN4 VDAC1 DCAF7 PPP1CC ARF6 NDFIP2 FAM162A DNAJC19 MYOF HCFC1 WWP2 CRTC3 SLC44A2 PSMB4 CEP68 MRPS27 PTGES2 ITSN1 SCAP SNX18 CUL1 TXNDC5 CEP250 SLC30A9 DCTPP1 POLA2 HS2ST1 JAKMIP1 SRRM2 AXL GNB1 RALA ECSIT MARK2 HLA-G CLGN RAB5C TCF12 AP2A2 MOV10 CENPF PSMC3 EXOSC5 ANKRD17 NUP54 RAB10 GPAA1 UBXN8 FAT1 PCSK5 GORASP1 PDIA2 ETFA ANO6 BRD4 TRAF3 DNMT1 NGLY1 NDUFB9 CNTRL TLE3 PIGO G3BP1 ERC1 ITCH CSDE1 HNRNPH2 RNF41 FBN1 FYCO1 ATE1 RAB8A UBASH3B ITSN2 FRK TLE1 USP13 FOXRED2 ATP1B1 BMX MARK3 ACTN3 MPHOSPH10 TOR1A MOGS LMAN2 FBLN5 NEDD4L NIN TRADD NDUFAF2 SLC25A4 PABPC4 ATP2A1 RBM41 REEP5 CSK SEPSECS PTK6 GOLGA7 YES1 CDK5RAP2 LARP1 EXOSC3 ACE RAP1GDS1 RDX PSMA5 BCKDK GNB3 EIF4H NPC2 WWP1 GRPEL1 OS9 GNB4 CLIP1 P4HB COQ8B PPT1 RAB2A AP3B1 CWC27 PKP2 PCBP2 MOB1B SLC25A5 HLA-F BRD2 PLOD2 NUP98 ATP2C1 BAG5 ZMYND11 INHBE RAB18 AKAP8L VDAC3 NGDN MAGED1

Column: pone.0332794.s001.csv--CoV-Host
Genes (446): TRAF3IP2 CEP72 PIAS4 INPP5B ITGAV AURKA DMBT1 PRKG1 SOD2 NUP107 COG2 UBA7 MIB2 NDRG2 NFE2 NPM2 TICAM2 PTGER3 ANP32A RIMS1 EVI5L PTPN12 TRAFD1 NID2 AMH HMGCL TP53RK PPM1E NRCAM CEP43 MAP3K4 MAP7 SYT13 WDR33 MMP25 TRPV5 ENC1 SHCBP1 TBC1D10C GALNT5 SND1 VPS41 CYP19A1 SPOCK1 DNAJA3 PDCD6 STAT5B IFT140 ZDHHC24 APOA4 TST UNC5CL DES NUP160 SULT1A3 TAB3 ARHGAP18 EIF5A2 MAST2 EXOSC6 F7 CST7 GLI2 MAD2L1 STYX ODAD1 S1PR4 DNAJC4 RAB11FIP5 DOK3 PRP4K CENPE RNF14 DHX36 PITPNM1 ZIC3 ITGB5 CADM1 TOM1L2 ST8SIA4 ADCY6 PSMD10 CLDN1 DNAJC15 FGFR3 PEX26 SNAI1 PTPRD VASH1 PDGFB PRKAR1B NSMCE2 COL20A1 CCNE2 C1D GNG10 BPY2C FABP1 GAL3ST2 CR2 RAB5B SIGLEC1 CKAP4 CFHR5 NR0B1 CD300E SLC6A2 INPP5J NOL6 IP6K1 KLKB1 EGR1 RUFY2 FAM53C RBM17 SRPX2 PKLR CPNE2 RAB22A RBM5 TAF5 FDX1 ORMDL3 PPARG CALCRL ANKRD13D NCLN WTAP CNOT10 SIN3B FDFT1 SLC8A3 MFN2 FLNA MYPN GRIN2D MRPS22 GATA2 DCUN1D1 MRPS31 TNF PPP5C EFEMP1 MAB21L2 CETP RNF8 AKAP3 CFI GBA1 LPAR1 POLE DNAAF6 CTNNBIP1 PDPK1 CD209 ERCC6L2 SIGLEC14 FOXO1 S100A4 BNIPL CDC14A KRIT1 CCT5 SREBF2 CHMP4B UQCRC1 BNIP2 POLL FBXO32 RPL6 DCTN3 NAA15 ALDH2 RRAS FABP3 BTN1A1 GJA1 SCTR WDR1 SKAP1 CD79B PIAS3 CDKN1C WFDC2 DDX49 RAB6A PLK3 SFRP2 KRT80 ADRM1 ABT1 RGS9 CSF1R PMM2 APPL1 GSDMD HHEX MOS FOXO3 NFATC2 BIK CASQ2 BPGM TAF1C CYB5R2 ITGB3BP SRI GLI3 TRIM9 POLI FBXL8 USP9X C2 PLLP PRAM1 DNAI1 NLRP4 FANCA CYFIP2 POLD2 TWIST2 NEDD9 GNG3 HARS2 RGMA NTRK3 OGG1 PRDX3 DNM3 ARHGEF7 VPS25 MEF2C GAB1 TMEM102 SPR MAP3K8 OLR1 AMN ARF1 ROS1 C1R RPL14 RASGRP4 ZNF804A RMND5B PRB4 ACD NFX1 JPH3 ETHE1 ACMSD DHCR24 ERCC1 UBC MTR SLC22A5 SPOPL CARHSP1 MAP1A PLAC8 P2RX3 RPL22 HIPK2 RSPH9 DYRK1A SIX2 SP100 ZBTB7A ARHGAP12 SERPING1 JKAMP ZDHHC17 VIPR2 TUFT1 IQCE RUNX1 TGM2 SNX33 EXOC6B VAV1 NFKB1 PSMB2 CLTA ESYT2 RPL5 DLG5 PCSK7 MYL2 AJAP1 CITED1 GAP43 CAP1 PC MAB21L1 KIF17 CUL4B SLC26A6 P2RX4 EFNA3 HADH DRD2 PEX1 AMPD1 THUMPD3 CKM PIGC CEACAM8 PRR16 MIP CBLC BRIX1 NOP56 ARMC9 STEAP3 RAD51D CSTF2 CHRNB4 DIAPH3 CHD9 SLC12A3 NRSN2 HPS6 HAGH ABCB1 EPS8L1 PML SHANK3 STMN2 AMHR2 DAGLB PRDX2 CDH24 ARHGAP4 ENTPD3 UCP3 TPPP FH SCUBE3 VPS37A ANTXR1 CSN3 MEN1 APOH PAK4 PAPSS1 RCC2 NF2 BAG2 GAS1 LINGO1 PLRG1 TPH1 KIT FICD IP6K2 NCAPG ASNS PPP3CC MYH2 TPR HPGDS UBE2D1 YARS2 HSD17B12 RBM15 PRMT5 FGD2 SNPH DDR1 TBCE GNA11 RASA1 LY6G6F NDUFV1 CSGALNACT2 TEX10 PRPF31 NTN1 BCAS3 NGF ALDOB PRDM1 BPIFA1 PIP5K1C TYW2 FBXL5 B4GALT3 SPOP PIK3R4 USP10 TLR6 FGD4 KIR3DL2 EIF2AK2 MCM6 RASGRP1 GMPS SUPV3L1 MINK1 ROCK1 RHOH CD163 RNF123 USP7 PTPRN ING2 FKBP1A CATSPERD DSCC1 TNMD BLOC1S5 NCAPH2 ID1 SLAMF6 CAMKK2 PROX1 PGS1 CLPB GNG12 XDH PRKAA2 HYAL2 NDUFAF4 NPHP4 KIR2DL1 VIL1 PRPF6 BTG2 MYL12B EBNA1BP2 SLC1A4 AP4E1 ANKZF1 TRIB3 CCNA1 INCA1 EIF5A MRPL20 PYGB RECQL4 ATP6V1B2 YLPM1 SPA17 CIB1 SGK1 NCR1
